Paper: PMC10998366
Gene lists read by software from the paper's tables and supplementary files (Rummagene). Names were converted to human gene symbols, whatever the organism studied; row order is not kept.

Column: 12014_2024_9454_MOESM3_ESM.xlsx-20221229_010442_CRC_folfox_D90-PG_Genes
Genes (687): A1BG, A2M, ACSF2, ACTA2, ACTB, ACTG1, ACTN3, ACTN4, ADA2, ADAM22, ADH4, ADIPOQ, AFM, AGT, AHCY, AHSG, AIMP2, AK1, AKAP9, ALB, ALDOA, ALDOB, ALYREF, AMBP, AMIGO3, ANGPTL3, ANPEP, ANTXR2, ANXA1, ANXA2, ANXA5, AOC3, APCS, APMAP, APOA1, APOA2, APOA4, APOB, APOC1, APOC2, APOC3, APOC4, APOD, APOE, APOF, APOH, APOL1, APOM, APRT, ARG1, ARHGDIA, ASNS, ASS1, ATP2A1, ATP5F1A, ATP5F1B, ATRN, AZGP1, B2M, BANF1, BASP1, BCHE, BLTP2, BMP3, BPIFA1, BTAF1, BTD, C1QA, C1QB, C1QC, C1R, C1RL, C1S, C2, C20orf144, C3, C4A, C4BPA, C4BPB, C4B_2, C5, C6, C7, C8A, C8B, C8G, C9, CA1, CA2, CALML5, CALR, CAMK2D, CAMP, CANX, CAP1, CARD9, CASP14, CAT, CBX3, CCT2, CCT3, CCT4, CCT5, CCT8, CD109, CD14, CD163, CD36, CD44, CD5L, CD9, CDC25B, CDH13, CDH5, CDSN, CETP, CFB, CFD, CFH, CFHR1, CFHR2, CFHR3, CFHR4, CFHR5, CFI, CFL1, CFP, CIT, CKB, CKM, CLEC3B, CLIC1, CLIC6, CLTA, CLTC, CLU, CNDP1, COL1A1, COL6A1, COL6A3, COLEC11, COMP, CORO1B, COTL1, COX5A, CP, CPB2, CPN1, CPN2, CRCT1, CRISP3, CRP, CRTAC1, CST1, CST3, CST6, CSTA, CTNNB1, CTSG, CYC1, CYCS, CYTH2, DAW1, DBH, DCD, DCP2, DMBT1, DSC1, DSC3, DSG1, DSP, ECM1, EEF1D, EEF1G, EEF2, EFEMP1, EFHD2, EIF3H, EIF3I, EIF4A1, EIF4G1, EIF5A, ELANE, ENO1, ENO3, EPPK1, ERH, F10, F11, F12, F13A1, F13B, F2, F5, F9, FABP5, FASN, FAU, FBLN1, FBXW7, FCGBP, FCGR3A, FCGR3B, FCN2, FCN3, FECH, FERMT3, FETUB, FGA, FGB, FGG, FH, FLG, FLG2, FLNA, FN1, FOLR3, FRMPD1, FSCN1, FTL, FUBP1, G3BP1, GAB1, GAPDH, GART, GC, GDI2, GGCT, GGH, GJA8, GP1BA, GP1BB, GP5, GP9, GPI, GPLD1, GPX3, GRM5, GSN, GSR, GSTP1, H1-2, H3C13, HABP2, HAL, HBA2, HBB, HBD, HBG2, HGFAC, HLA-A, HMBOX1, HMGB1, HNRNPA1, HNRNPA2B1, HNRNPA3, HNRNPAB, HNRNPC, HNRNPD, HNRNPDL, HNRNPK, HNRNPL, HNRNPM, HNRNPU, HP, HPR, HPRT1, HPX, HRG, HRNR, HSP90AA1, HSP90AB1, HSP90B1, HSPA4, HSPA4L, HSPA5, HSPA8, HSPA9, HSPB1, HSPD1, HSPE1, HSPG2, HUWE1, IDH1, IGF2, IGFALS, IGFBP2, IGFBP3, IGFBP4, IGLL1, IGLL5, IL17D, IL1RAP, ILK, IMPDH2, INTS6L, IPO7, IRAG1, ISG15, ITGA2B, ITGB1, ITGB3, ITIH1, ITIH2, ITIH3, ITIH4, JCHAIN, JUP, KCNH1, KLHL26, KLKB1, KMT2B, KNG1, KPLCE, KPNB1, KPRP, KRT1, KRT10, KRT13, KRT14, KRT16, KRT17, KRT18, KRT19, KRT2, KRT23, KRT24, KRT31, KRT33A, KRT33B, KRT36, KRT4, KRT5, KRT6A, KRT6B, KRT7, KRT71, KRT74, KRT75, KRT77, KRT78, KRT8, KRT80, KRT82, KRT84, KRT85, KRT86, KRT9, KRTAP11-1, KRTAP13-1, KRTAP13-2, KRTAP13-4, LACRT, LBP, LCAT, LCN1, LCN2, LCP1, LDHA, LDHB, LGALS1, LGALS3, LGALS3BP, LGALS7B, LMNA, LMNB1, LOC102724971, LORICRIN, LPA, LRG1, LRP1B, LTBP1, LTF, LUM, LY6G6C, LYVE1, LYZ, MAGOHB, MAN1A1, MAP4K1, MARCO, MASP1, MASP2, MAT2A, MATR3, MBL2, MBTPS1, MDH1, MDH2, MED12L, MIF, MLPH, MMP9, MMRN1, MPO, MSN, MST1, MTHFD2, MTTP, MYBPC2, MYH1, MYH13, MYH4, MYH9, MYL6, MYO16, MYO3A, MYO3B, MYO9A, NACA, NBEAL2, NCCRP1, NDRG2, NDUFV1, NGF, NID1, NME1, NME2, NPM1, NR2C1, NUCLEOLIN, OAF, OLFM1, ORM1, ORM2, P4HB, PA2G4, PABPC1, PADI2, PAFAH1B2, PCBP1, PCBP2, PCNA, PCNT, PCOLCE, PCSK9, PCYOX1, PDCD6, PDE2A, PDIA3, PDIA4, PDIA6, PEBP1, PEPD, PF4, PFKM, PFN1, PGAM1, PGK1, PGLYRP2, PHB1, PHB2, PHF3, PHGDH, PI16, PIGR, PIP, PKM, PKP1, PLA2G7, PLEC, PLEK, PLG, PLIN3, PLTP, PLXDC2, PNPLA8, POF1B, PON1, PON3, POPDC2, POSTN, PPA1, PPBP, PPIA, PPIB, PRDX1, PRDX2, PRDX3, PRDX4, PRDX6, PRG4, PRKAR1B, PRKDC, PRMT1, PROC, PROS1, PROZ, PRSS3, PRTN3, PSMA1, PSMA3, PSMA4, PSMA5, PSMB6, PTGDS, PTGES3, PTMA, PYGM, PZP, QSOX1, RAB35, RACK1, RAN, RBBP4, RBMX, RBP4, RELN, RNF17, RNF19A, RNPEP, RPL11, RPL12, RPL13, RPL14, RPL15, RPL18, RPL22, RPL23A, RPL24, RPL27A, RPL28, RPL3, RPL30, RPL31, RPL32, RPL35, RPL35A, RPL36, RPL37A, RPL4, RPL5, RPL6, RPL7, RPL7A, RPLP0, RPLP1, RPLP2, RPN1, RPS10, RPS11, RPS12, RPS13, RPS14, RPS15A, RPS16, RPS18, RPS19, RPS20, RPS21, RPS23, RPS25, RPS28, RPS3, RPS3A, RPS4X, RPS6, RPS7, RPS8, RPS9, S100A11, S100A14, S100A4, S100A7, S100A8, S100A9, S100P, SAA1, SAA2, SAA4, SBSN, SCML4, SELENOP, SELL, SEMG1, SEPTIN7, SERBP1, SERPINA1, SERPINA10, SERPINA3, SERPINA4, SERPINA5, SERPINA6, SERPINA7, SERPINB12, SERPINB3, SERPINC1, SERPIND1, SERPINF1, SERPINF2, SERPING1, SERPINH1, SFPQ, SHBG, SIAH2, SKOR1, SLC16A3, SLC25A5, SLC25A6, SLC2A1, SLC3A2, SLC4A8, SLC7A5, SMCR8, SNRPD2, SNU13, SOD3, SORT1, SPARC, SPP2, SPRR1A, SPRR1B, SPRR2E, SRGN, SRSF1, SRSF7, SSBP1, SSR4, ST3GAL4, STIP1, STK3, STOM, SULT1B1, SVEP1, SYT7, TAB2, TAGLN2, TCP1, TF, TFAP2E, TFRC, TGFBI, TGM1, TGM3, THADA, THBS1, THBS4, TIMP1, TKT, TLN1, TMEM33, TMSB10, TMSB4X, TNNT1, TNPO1, TPI1, TPM4, TRIM36, TRPM8, TTPAL, TTR, TUBA1B, TUBB, TUBB1, TUBB3, TUFM, TXN, U2AF1, UBA1, UBR4, USP30, VASN, VCAM1, VCP, VDAC1, VDAC2, VIM, VTN, VWF, WDFY4, WFIKKN2, WRN, WWOX, XRCC1, XRCC5, YEATS4, YWHAB, YWHAE, YWHAG, YWHAQ, YWHAZ, ZBED6, ZMYM5, ZNF2, ZNF597, ZNF677, ZNF841

Column: 12014_2024_9454_MOESM4_ESM.xlsx-Annotation-MyList
Genes (223): A1BG, ACTB, ACTG1, ADIPOQ, AHSG, ALB, ALDOA, AMBP, APCS, APMAP, APOA1, APOA2, APOB, APOC1, APOC2, APOC3, APOC4, APOD, APOE, APOF, APOH, APOL1, ATP5F1B, B2M, BCHE, C1QA, C1QB, C1QC, C1R, C1S, C3, C4A, C4BPA, C4BPB, C4B_2, C6, C7, C8A, C8G, C9, CALML5, CALR, CAT, CD44, CDH5, CFB, CFD, CFH, CFHR1, CFHR3, CFHR5, CFI, CFL1, CFP, CLEC3B, CLU, COLEC11, CP, CPB2, CPN1, CRISP3, CRP, CRTAC1, CSTA, DBH, DCD, DDX39A, DSC1, DSG1, DSP, ECM1, EEF1A1, EEF2, EFEMP1, EIF4A1, EIF5A, ENO1, F2, FABP5, FBLN1, FCN3, FETUB, FGA, FGB, FN1, FSCN1, GAPDH, GC, GGH, GP5, GPLD1, GPX3, GSN, H1-2, H3C13, HABP2, HBA2, HBB, HNRNPA1, HNRNPA2B1, HNRNPK, HP, HPR, HPX, HRNR, HSP90AA1, HSP90AB1, HSP90B1, HSPA8, HSPA9, HSPB1, HSPD1, HSPE1, IGF2, IGFBP3, IGLL5, ITIH1, ITIH2, ITIH3, ITIH4, JUP, KLKB1, KMT2B, KNG1, KPRP, KRT1, KRT10, KRT14, KRT16, KRT17, KRT2, KRT5, KRT6A, KRT6B, KRT9, LBP, LCAT, LDHA, LDHB, LGALS1, MAP4K1, MBTPS1, MDH2, MIF, MLPH, MST1, NME2, NPM1, NUCLEOLIN, ORM1, ORM2, P4HB, PADI2, PCYOX1, PDIA3, PEPD, PF4, PFN1, PGAM1, PGK1, PGLYRP2, PHGDH, PI16, PKM, PLG, PLTP, PLXDC2, PPIA, PPIB, PRDX2, PRDX6, PROC, PROS1, PRSS3, PTGDS, PTGES3, RAN, RBP4, RNF19A, RPL12, RPLP2, RPS3, RPS9, RPSA, S100A11, S100A4, S100A7, S100A8, S100A9, SBSN, SELL, SERPINA1, SERPINA3, SERPINA4, SERPINA6, SERPINC1, SERPINF1, SERPINF2, SERPING1, SNRPB, SPP2, SRGN, SYT7, TAGLN2, TF, TFRC, THBS1, THBS4, TKT, TMSB10, TPI1, TPM4, TTR, TUBA1B, TUBB, TXN, VCAM1, VIM, VTN, VWF, YWHAG, YWHAQ, ZNF677

Column: 12014_2024_9454_MOESM4_ESM.xlsx-Annotation-Gene_Symbol
Genes (224): A1BG, ACTB, ACTG1, ADIPOQ, AHSG, ALB, ALDOA, AMBP, APCS, APMAP, APOA1, APOA2, APOB, APOC1, APOC2, APOC3, APOC4, APOD, APOE, APOF, APOH, APOL1, ATP5F1B, B2M, BCHE, C1QA, C1QB, C1QC, C1R, C1S, C3, C4A, C4BPA, C4BPB, C4B_2, C6, C7, C8A, C8G, C9, CALML5, CALR, CAT, CD44, CDH5, CFB, CFD, CFH, CFHR1, CFHR3, CFHR5, CFI, CFL1, CFP, CLEC3B, CLU, COLEC11, CP, CPB2, CPN1, CRISP3, CRP, CRTAC1, CSTA, DBH, DCD, DDX39A, DSC1, DSG1, DSP, ECM1, EEF1A1, EEF2, EFEMP1, EIF4A1, EIF5A, ENO1, F2, FABP5, FBLN1, FCN3, FETUB, FGA, FGB, FN1, FSCN1, GAPDH, GC, GGH, GP5, GPLD1, GPX3, GSN, H1-2, H3C13, H4C9, HABP2, HBA2, HBB, HNRNPA1, HNRNPA2B1, HNRNPK, HP, HPR, HPX, HRNR, HSP90AA1, HSP90AB1, HSP90B1, HSPA8, HSPA9, HSPB1, HSPD1, HSPE1, IGF2, IGFBP3, IGLL5, ITIH1, ITIH2, ITIH3, ITIH4, JUP, KLKB1, KMT2B, KNG1, KPRP, KRT1, KRT10, KRT14, KRT16, KRT17, KRT2, KRT5, KRT6A, KRT6B, KRT9, LBP, LCAT, LDHA, LDHB, LGALS1, MAP4K1, MBTPS1, MDH2, MIF, MLPH, MST1, NME2, NPM1, NUCLEOLIN, ORM1, ORM2, P4HB, PADI2, PCYOX1, PDIA3, PEPD, PF4, PFN1, PGAM1, PGK1, PGLYRP2, PHGDH, PI16, PKM, PLG, PLTP, PLXDC2, PPIA, PPIB, PRDX2, PRDX6, PROC, PROS1, PRSS3, PTGDS, PTGES3, RAN, RBP4, RNF19A, RPL12, RPLP2, RPS3, RPS9, RPSA, S100A11, S100A4, S100A7, S100A8, S100A9, SBSN, SELL, SERPINA1, SERPINA3, SERPINA4, SERPINA6, SERPINC1, SERPINF1, SERPINF2, SERPING1, SNRPB, SPP2, SRGN, SYT7, TAGLN2, TF, TFRC, THBS1, THBS4, TKT, TMSB10, TPI1, TPM4, TTR, TUBA1B, TUBB, TXN, VCAM1, VIM, VTN, VWF, YWHAG, YWHAQ, ZNF677
